Gene lists read by software from the paper's tables and supplementary files (Rummagene). Names were converted to human gene symbols, whatever the organism studied; row order is not kept.

Genes (488): ACTB ACTG1 ACTR2 ADAM17 ADAR ADGRE5 AGTRAP AHR AIF1 AKAP13 AKIRIN2 ALDOA ALOX5AP ANKRD11 ANKRD12 ANPEP ANXA1 AP1S2 AP2S1 APOBEC3A APOL6 APRT ARF5 ARID4B ARL4C ARPC1B ARPC2 ARPC3 ATOX1 ATP5F1D ATP5MC2 ATP5ME ATP5MG ATP5MJ ATP6V0B ATP6V1F BACH1 BCL2A1 BCLAF1 BLVRB BST2 BTF3 BTG1 C1orf162 C5AR1 CALHM6 CALM1 CALR CARD16 CAST CCL20 CCL3 CCL3L3 CCL4 CCL4L2 CCL5 CCNL1 CD14 CD44 CD52 CD53 CD55 CD63 CD69 CD74 CD99 CDA CDKN1C CDV3 CEBPB CELF2 CFD CFL1 CFLAR CFP CHD1 CITED2 CLEC7A CLIC1 CLU CORO1A COTL1 COX4I1 COX6B1 COX7A2L COX7C COX8A COXFA4 COXFA4L3 CSF3R CTSC CTSD CTSL CTSS CUX1 CXCL10 CXCL2 CXCL3 CXCL8 CYBA CYBB CYP1B1 CYRIA DDIT4 DDX21 DDX24 DDX5 DEK DNAJA1 DUSP1 DUSP2 DUSP6 EEF1A1 EEF1D EGR1 EIF1 EIF3E EIF3F EIF3G EIF3K EIF3M EIF4G2 ELOB EMP3 EPSTI1 EREG FAM133B FAU FCAR FCGR1A FCGR2A FCGR3A FCGRT FCN1 FFAR2 FGL2 FKBP1A FOS FTH1 FTL FXYD5 FYB1 G0S2 GABARAP GAPDH GBP1 GBP2 GBP4 GBP5 GNAS GPR183 GPSM3 GPX1 GPX4 GRB2 GRN GSTK1 GSTO1 GSTP1 H3-3A H3-3B HCST HES4 HIF1A HIGD2A HINT1 HLA-A HLA-B HLA-C HLA-DRA HLA-DRB5 HLA-E HLA-F HMGB1 HNRNPA1 HNRNPA2B1 HNRNPC HNRNPK HNRNPU HSP90AA1 HSP90AB1 HSP90B1 HSPB1 ID2 IER5 IFI16 IFI27 IFI35 IFI44L IFI6 IFIH1 IFIT1 IFIT2 IFIT3 IFITM2 IFITM3 IFNA2 IFNB1 IL1B IL6 IQGAP1 IRF1 IRF7 ISG15 ISG20 ITSN2 JMJD1C JUN JUNB JUND KLF3 KLF6 LAMTOR4 LAP3 LCP1 LCP2 LGALS1 LGALS3 LILRB1 LILRB2 LIMD2 LMNA LRRFIP1 LST1 LY6E LY96 LYN LYPD2 LYZ MAFB MAP3K2 MARCKS MBNL1 METTL9 MGST1 MNDA MORF4L1 MS4A6A MS4A7 MSN MT-ATP6 MT-CO1 MT-CO3 MT-CYB MT-ND1 MT-ND2 MT-ND3 MT-ND4 MT-ND4L MT-ND5 MT2A MTPN MX1 MX2 MYADM MYL6 NAMPT NAP1L1 NCF1 NDUFA11 NDUFA13 NDUFB9 NEDD8 NFKBIA NFKBIZ NINJ1 NLRP3 NMI NOP10 NPC2 NPM1 NT5C3A NUCLEOLIN NUP214 OAS1 OAS3 OAZ1 OST4 PABPC1 PABPC4 PARP14 PDE4B PDIA3 PECAM1 PELI1 PFDN5 PFN1 PHLDA1 PIK3AP1 PIM3 PKM PLAC8 PLEK PLP2 PLSCR1 POLR2L POMP PPDPF PRELID1 PRP4K PRPF38B PRRC2C PSAP PSMB9 PSME2 PTGER4 PTGS2 PTMA PTP4A2 PTPRC PTPRE PYCARD RAC1 RACK1 RAP1B RASGEF1B RBM25 RBM3 RBM39 RBMX RBP7 REL RGCC RGS2 RHOA RNASE6 RNF213 RNMT RPL10 RPL10A RPL11 RPL12 RPL13 RPL13A RPL15 RPL17 RPL18 RPL18A RPL19 RPL21 RPL24 RPL26 RPL27 RPL27A RPL28 RPL29 RPL3 RPL30 RPL31 RPL32 RPL34 RPL35 RPL35A RPL36 RPL36A RPL36AL RPL37 RPL37A RPL38 RPL39 RPL4 RPL6 RPL7 RPL7A RPL8 RPL9 RPLP0 RPLP1 RPLP2 RPS10 RPS12 RPS13 RPS14 RPS15 RPS15A RPS17 RPS18 RPS19 RPS2 RPS21 RPS24 RPS25 RPS27A RPS28 RPS29 RPS3 RPS3A RPS4X RPS4Y1 RPS5 RPS7 RPS9 RSAD2 RSRC2 S100A10 S100A12 S100A4 S100A6 S100A8 S100A9 SAMD9 SAMD9L SAMHD1 SAMSN1 SAT1 SCAF11 SEPTIN7 SERF2 SERPINA1 SERPINB2 SERPING1 SFPQ SH3BGRL3 SH3GLB1 SKIL SLC25A5 SLC25A6 SMAP2 SMCHD1 SMDT1 SNX18 SOD1 SOD2 SON SPI1 SPN SRGN SRRM1 SRRM2 SRSF5 SSR4 STAG2 STAT1 STK17B SUB1 SUMO2 TAGAP TALDO1 TAX1BP1 TBCA TCF7L2 TES TIMP1 TKT TLE4 TLN1 TMBIM6 TMSB10 TMSB4X TNF TNFAIP6 TNFRSF1B TNFSF10 TOP1 TPI1 TPM3 TPT1 TRA2B TREM1 TRIM22 TSPO TUBA1A TUBA1B TYMP TYROBP UBA52 UBB UBC UBE2D3 UQCR11 UQCRH USP15 UTRN VAMP5 VAMP8 VASP VCAN VIM WARS1 WSB1 XAF1 YBX1 YME1L1 YWHAB YWHAZ ZEB2 ZFAND5 ZFP36
Column: mmc7.xlsx-PC2-Unnamed_0

Genes (482): AAK1 ACTB ACTG1 AIF1 AKAP13 ALDOA ANKRD11 ANKRD12 ANKRD28 ANXA1 ANXA2 APOBEC3C ARF6 ARGLU1 ARID4B ARPC3 ATOX1 ATP5F1A ATP5F1B ATP5F1C ATP5F1D ATP5IF1 ATP5MC3 ATP5MF ATP5MG ATP5PF ATP6V0B AURKAIP1 B2M BCLAF1 BSG BTF3 BTG1 C12orf75 CALM3 CALR CAST CCL3 CCL3L3 CCL4 CCNL1 CD27 CD37 CD38 CD48 CD52 CD53 CD59 CD7 CD74 CFL1 CHCHD10 CHCHD2 CHD1 CIRBP CLIC1 CMC1 CNOT6L COMMD6 COPE CORO1A COX5A COX5B COX6A1 COX6B1 COX6C COX7A2 COX7B COX7C COX8A COXFA4 CRIP1 CST3 CST7 CTSS CTSW CUTA CXCL8 CXCR4 CYBA CYCS DAD1 DDOST DDX21 DDX24 DDX3X DDX5 DERL3 DNAJB11 DNAJB6 DRAP1 DUSP5 DYNLL1 EAF2 ECH1 EDF1 EEF1A1 EEF1B2 EEF1D EEF2 EIF1 EIF4B EIF5A ELF1 ELOB EMP3 ENO1 ERH ERLEC1 ERP29 ETS1 FAM133B FAU FKBP11 FKBP2 FKBP8 FNBP1 FOS FOXP1 FTH1 FTL FUS FYB1 G0S2 GAPDH GNLY GUK1 GZMA GZMB GZMH H1-10 H2AZ1 H2AZ2 H4C3 HBA1 HBA2 HBB HERPUD1 HLA-A HLA-B HLA-C HLA-DPA1 HLA-DPB1 HLA-DQB1 HLA-DRA HLA-DRB1 HM13 HMGB2 HMGN2 HNRNPM HNRNPU HSP90AA1 HSP90AB1 HSP90B1 HSPA5 HSPA8 IDH2 IDS IFI27 IFI27L2 IFI6 IFITM1 IGLL5 IL32 IL7R IRF1 ISG20 ITGB7 ITM2C JAK1 JCHAIN JPT1 JTB JUN JUNB JUND KDELR2 KLF2 KLF3 KLF6 KLRB1 KMT2E KRTCAP2 LCP1 LDHA LGALS1 LMAN1 LMAN2 LRPAP1 LRRFIP1 LSP1 LST1 LTB LY6E LYZ MANF MBNL1 MCL1 MIF MORF4L1 MRPL23 MT-ATP6 MT-CO1 MT-CO2 MT-CO3 MT-CYB MT-ND1 MT-ND2 MT-ND3 MT-ND4 MT-ND4L MT-ND5 MTDH MYDGF MYL12A MYL6 MZB1 MZT2B N4BP2L2 NACA NAP1L1 NDUFA1 NDUFA11 NDUFB10 NDUFB11 NDUFB2 NDUFB3 NDUFB4 NDUFB7 NDUFB8 NDUFB9 NDUFS6 NDUFS7 NDUFV2 NEDD8 NFKBIA NOP10 NOP53 NSA2 NUCLEOLIN OAZ1 OST4 P4HB PABPC1 PARK7 PCBP2 PCLAF PCM1 PDIA4 PDIA6 PEBP1 PFDN5 PFN1 PGAM1 PIK3R1 PIM2 PKM PMAIP1 PNISR PNN PNRC1 POLR2L PPDPF PPIA PPIB PPP1CA PPP1R15A PPP2R5C PRDX1 PRDX4 PRDX5 PRELID1 PRF1 PRMT2 PRP4K PRPF38B PRRC2C PSMA7 PSMB1 PSMB10 PSMB3 PSMB6 PSMB8 PSMB9 PSME1 PSME2 PTMA PTPRC RABAC1 RAN RAP1B RBM25 RBM39 RBMX REEP5 REL RGCC RGS1 RHOB RIPOR2 RNF125 RNF213 RNMT ROMO1 RPL10 RPL10A RPL11 RPL12 RPL13 RPL13A RPL14 RPL15 RPL17 RPL18 RPL18A RPL19 RPL21 RPL22 RPL23 RPL23A RPL24 RPL26 RPL27 RPL27A RPL28 RPL29 RPL3 RPL30 RPL31 RPL32 RPL34 RPL35 RPL35A RPL36 RPL36A RPL36AL RPL37 RPL37A RPL38 RPL39 RPL4 RPL41 RPL5 RPL6 RPL7 RPL7A RPL9 RPLP0 RPLP1 RPLP2 RPN2 RPS10 RPS11 RPS12 RPS13 RPS14 RPS15 RPS15A RPS16 RPS17 RPS18 RPS19 RPS2 RPS20 RPS21 RPS23 RPS24 RPS25 RPS26 RPS27 RPS27A RPS28 RPS29 RPS3 RPS3A RPS4X RPS5 RPS6 RPS7 RPS8 RPS9 RPSA RRBP1 RSRC2 RSRP1 S100A11 S100A4 S100A6 S100A8 S100A9 SARAF SAT1 SCAF11 SCAND1 SDF2L1 SEC11C SEC61B SEC61G SELENOS SELENOT SERF2 SERP1 SF1 SFPQ SH3BGRL3 SLC25A5 SLC25A6 SMCHD1 SNRPB SON SPCS1 SPCS2 SPCS3 SRGN SRM SRP14 SRRM1 SRRM2 SRSF5 SRSF7 SRSF9 SSR1 SSR2 SSR3 SSR4 STK17A STK17B STK4 STMN1 SUB1 SYF2 SYNE2 TAGLN2 TECR TLE4 TMA7 TMBIM6 TMED10 TMED2 TMED9 TMEM258 TMEM59 TMSB10 TMSB4X TNFRSF17 TNRC6B TOMM7 TPI1 TPM3 TPT1 TRA2B TRAM1 TRAPPC1 TRIB1 TRMT112 TSC22D3 TUBA1A TUBA1B TUBB TXN TXNIP TYROBP UBA52 UBALD2 UBB UBC UBE2J1 UBL5 UCP2 UQCR10 UQCRB UQCRH UQCRQ UTRN VIM VOPP1 XBP1 YWHAZ ZBP1 ZEB2 ZFP36 ZFP36L2
Column: mmc4.xlsx-PC1-Table_S3_Average_expression_of_the_top_500_genes_in_Principal_Component_PC_1_and_PC2_Related_to_Figure_2A-B
Caption: represent the genes that demonstrated the largest changes in expression across the ten samples (**Table S3**)  Table S3. Average expression of the top 500 genes in Principal Component (PC) 1 and PC2, related to Figure 2A and 2B

Genes (482): ABCF1 ACTB ACTG1 ADAR AIF1 AKAP13 AKAP9 ALDOA ANKRD11 ANKRD12 ANKRD28 ANXA1 AP1S2 APOL6 ARF5 ARGLU1 ARHGAP45 ARHGDIB ARHGEF1 ARID4B ARID5B ARPC1B ARPC2 ARPC3 ATF4 ATOX1 ATP5F1E ATP5MC2 ATP5ME ATP5MG ATP5MK ATP6V1G1 ATRX B2M BCLAF1 BDP1 BIN2 BST2 BTF3 BTG1 CALM1 CALM2 CALR CAPZB CAST CBX3 CCL3 CCL3L3 CCL4 CCL5 CCND2 CCNI CCNL1 CCR7 CD2 CD27 CD37 CD38 CD3D CD3E CD44 CD52 CD69 CD7 CD74 CDC42 CDV3 CFL1 CFLAR CIRBP CMPK1 CNBP COMMD6 CORO1A COTL1 COX4I1 COX5B COX6A1 COX6B1 COX7A2 COX7B CPEB4 CREM CRIP1 CST3 CTSS CXCR4 CYBA CYCS DDX21 DDX24 DDX5 DNAJA1 DRAP1 DUSP1 DUSP2 EEF1A1 EEF1B2 EEF1D EEF2 EIF1 EIF2AK2 EIF2S2 EIF3A EIF3D EIF3E EIF3F EIF3H EIF3J EIF3K EIF3L EIF5B EPSTI1 ETS1 EVI2B EVL FAM133B FAU FCER1G FKBP1A FKBP2 FOS FTH1 FTL FXYD5 GAPDH GBP1 GIMAP7 GMFG GNAS GNLY GOLGB1 GPBP1 GPSM3 GPX1 GPX4 GSTP1 GZMB GZMH H1-10 H1-2 H3-3A H3-3B H4C3 HBA1 HBA2 HBB HINT1 HLA-A HLA-B HLA-C HLA-DPA1 HLA-DPB1 HLA-DQB1 HLA-DRA HLA-DRB1 HLA-F HMGB1 HNRNPA0 HNRNPA1 HNRNPA2B1 HNRNPC HNRNPM HNRNPU HP1BP3 HSP90AA1 HSP90AB1 HSP90B1 HSPA5 HSPA8 HSPD1 ICAM3 IFI16 IFI27 IFI35 IFI44 IFI44L IFI6 IFIT2 IFIT3 IFITM1 IFITM2 IFITM3 IK IKZF3 IL2RG IQGAP1 IRF1 IRF7 ISG15 ISG20 ITGB2 ITM2B ITM2C JAK1 JCHAIN JUN JUNB JUND KLF2 KLF6 KLRB1 KLRD1 KTN1 LAP3 LAPTM5 LARP7 LCK LDHB LEPROTL1 LIMD2 LITAF LMAN1 LMNA LRRFIP1 LST1 LTB LY6E LYZ MANF MBNL1 METAP2 MIF MT-ATP6 MT-CO1 MT-CO2 MT-CO3 MT-CYB MT-ND1 MT-ND2 MT-ND3 MT-ND4 MT-ND4L MT-ND6 MT2A MTDH MX1 MX2 MYDGF MZB1 NACA NASP NCOR2 NDUFA1 NDUFA13 NDUFA3 NFKBIA NKG7 NMI NOP53 NOP58 NPM1 NR4A2 NT5C3A NUB1 NUCLEOLIN OAZ1 PABPC1 PABPC4 PARP14 PARP9 PCM1 PDIA4 PDIA6 PET100 PFDN5 PFN1 PHF11 PIK3IP1 PIM2 PLAC8 PLEK PLSCR1 PMAIP1 PNISR PNN PPIA PPIB PRDM1 PRDM2 PRF1 PRMT2 PRP4K PRPF38B PRRC2C PSAP PSMB9 PSME1 PSME2 PTMA PTPRC RABAC1 RACK1 RAP1B RBM25 RBM3 RBM39 RBM8A RBMX RFC1 RGCC RNF19A RNF213 RNMT RPL10 RPL10A RPL11 RPL12 RPL13 RPL13A RPL14 RPL15 RPL17 RPL18 RPL18A RPL19 RPL21 RPL22 RPL22L1 RPL23 RPL23A RPL24 RPL26 RPL27 RPL27A RPL28 RPL29 RPL3 RPL30 RPL31 RPL32 RPL34 RPL35 RPL35A RPL36 RPL36A RPL37A RPL38 RPL39 RPL4 RPL41 RPL5 RPL6 RPL7 RPL7A RPL8 RPL9 RPLP0 RPLP1 RPLP2 RPS10 RPS11 RPS12 RPS13 RPS14 RPS15 RPS15A RPS16 RPS17 RPS18 RPS19 RPS2 RPS20 RPS21 RPS23 RPS24 RPS25 RPS26 RPS27 RPS27A RPS27L RPS28 RPS29 RPS3 RPS3A RPS4X RPS4Y1 RPS5 RPS6 RPS7 RPS8 RPS9 RPSA RRBP1 RSRC2 S100A10 S100A12 S100A4 S100A6 S100A8 S100A9 SAMD9 SAMD9L SARAF SAT1 SDCBP SDF2L1 SEC11C SEC61B SEC61G SEC62 SELENOS SEPTIN9 SERBP1 SERF2 SET SFPQ SH3BGRL3 SH3GLB1 SLC25A3 SLC25A6 SLTM SMCHD1 SMDT1 SOD1 SON SP100 SPCS2 SPCS3 SPTY2D1 SRGN SRRM1 SRRM2 SRSF5 SSR2 SSR3 SSR4 STAT1 SUB1 SUMO2 SUN2 SYNE2 TAGAP TAGLN2 TBCA TCF25 TLE4 TLE5 TMBIM6 TMEM258 TMSB10 TMSB4X TNFSF10 TOMM7 TOP1 TPM3 TPR TPT1 TRA2A TRA2B TRIM22 TSC22D3 TSPO TUBA1A TXN TXNIP TYROBP U2SURP UBA52 UBALD2 UBB UBC UBE2D3 UBE2J1 UCP2 UPF2 UQCRH UQCRQ USP15 USP16 UTRN VAMP2 XAF1 XBP1 XRN1 YPEL5 YTHDC1 YWHAZ ZC3H15 ZFP36 ZFP36L2 ZRANB2
Column: mmc4.xlsx-PC2-Table_S3_Average_expression_of_the_top_500_genes_in_Principal_Component_PC_1_and_PC2_Related_to_Figure_2A-B

Genes (670): ACTB ACTG1 ACTR2 ADAM17 ADAR ADGRE5 ADM AGTRAP AHNAK AHR AIF1 AKAP13 AKIRIN2 ALDOA ALOX5AP ANKRD11 ANKRD12 ANKRD22 ANKRD28 ANPEP ANXA1 ANXA5 AP1S2 AP2S1 APOBEC3A APOL6 APRT ARF5 ARHGDIB ARID4B ARL4C ARL6IP4 ARPC1B ARPC2 ARPC3 ASAH1 ATF3 ATOX1 ATP2B1 ATP5F1D ATP5F1E ATP5MC2 ATP5MC3 ATP5ME ATP5MF ATP5MG ATP5MJ ATP5MK ATP6V0B ATP6V0E1 ATP6V1F B2M BACH1 BAZ1A BCL2A1 BCLAF1 BID BLOC1S1 BLVRA BLVRB BRD2 BST2 BTF3 BTG1 C1orf162 C5AR1 CALHM6 CALM1 CALM3 CALR CAPG CARD16 CASP4 CAST CCL20 CCL3 CCL3L3 CCL4 CCL4L2 CCL5 CCNI CCNL1 CCR1 CD14 CD302 CD36 CD37 CD40 CD44 CD52 CD53 CD55 CD63 CD69 CD74 CD83 CD99 CDA CDKN1C CDV3 CEBPB CELF2 CFD CFL1 CFLAR CFP CHD1 CIRBP CITED2 CLEC7A CLIC1 CLK1 CLU CMTM6 COMMD6 CORO1A COTL1 COX4I1 COX5B COX6B1 COX7A2 COX7A2L COX7B COX7C COX8A COXFA4 COXFA4L3 CREG1 CRIP1 CSDE1 CSF3R CST3 CSTA CTSA CTSC CTSD CTSL CTSS CUX1 CXCL10 CXCL16 CXCL2 CXCL3 CXCL8 CYBA CYBB CYCS CYP1B1 CYRIA DAZAP2 DDIT3 DDIT4 DDX21 DDX24 DDX3X DDX5 DEK DNAJA1 DUSP1 DUSP2 DUSP6 EEF1A1 EEF1B2 EEF1D EEF2 EGR1 EIF1 EIF3E EIF3F EIF3G EIF3H EIF3K EIF3L EIF3M EIF4B EIF4G2 ELOB EMP3 ENO1 EPSTI1 EREG EVI2B FAM133B FAU FCAR FCER1G FCGR1A FCGR2A FCGR3A FCGRT FCN1 FFAR2 FGL2 FKBP1A FLNA FOS FOSB FPR1 FTH1 FTL FXYD5 FYB1 G0S2 GABARAP GADD45B GAPDH GBP1 GBP2 GBP4 GBP5 GIMAP4 GIMAP7 GLIPR2 GMFG GNAI2 GNAS GNG2 GNG5 GPBAR1 GPR183 GPSM3 GPX1 GPX4 GRB2 GRN GSTK1 GSTO1 GSTP1 H1-10 H1-2 H2AJ H3-3A H3-3B HCLS1 HCST HES4 HIF1A HIGD2A HINT1 HLA-A HLA-B HLA-C HLA-DPA1 HLA-DPB1 HLA-DRA HLA-DRB1 HLA-DRB5 HLA-E HLA-F HMGB1 HMGB2 HNRNPA1 HNRNPA2B1 HNRNPC HNRNPK HNRNPU HSP90AA1 HSP90AB1 HSP90B1 HSPB1 ID2 IDS IER2 IER3 IER5 IFI16 IFI27 IFI27L2 IFI35 IFI44 IFI44L IFI6 IFIH1 IFIT1 IFIT2 IFIT3 IFITM2 IFITM3 IFNA1 IFNA14 IFNA2 IFNA8 IFNB1 IL1B IL1RN IL6 IQGAP1 IRF1 IRF7 ISG15 ISG20 ITGAX ITGB1 ITGB2 ITM2B ITSN2 JMJD1C JUN JUNB JUND KLF10 KLF2 KLF3 KLF4 KLF6 LAMTOR4 LAP3 LCP1 LCP2 LDLR LGALS1 LGALS2 LGALS3 LGALS3BP LILRA5 LILRB1 LILRB2 LIMD2 LMNA LRRFIP1 LST1 LY6E LY96 LYN LYPD2 LYZ MAFB MAP3K2 MARCKS MBNL1 MCL1 METTL9 MGST1 MNDA MORF4L1 MPEG1 MS4A6A MS4A7 MSN MSRB1 MT-ATP6 MT-CO1 MT-CO2 MT-CO3 MT-CYB MT-ND1 MT-ND2 MT-ND3 MT-ND4 MT-ND4L MT-ND5 MT2A MTPN MTSS1 MX1 MX2 MYADM MYL12A MYL12B MYL6 NABP1 NACA NAMPT NAP1L1 NBPF19 NCF1 NCOA7 NDUFA1 NDUFA11 NDUFA13 NDUFA3 NDUFB8 NDUFB9 NEDD8 NEXN NFIL3 NFKBIA NFKBIZ NINJ1 NLRP3 NMI NOP10 NOP53 NPC2 NPM1 NT5C3A NUCLEOLIN NUP214 OAS1 OAS3 OASL OAZ1 OST4 OTUD1 PABPC1 PABPC4 PARP14 PCBP2 PDE4B PDIA3 PECAM1 PELI1 PFDN5 PFN1 PGD PHLDA1 PIK3AP1 PIM3 PKM PLAAT4 PLAC8 PLBD1 PLEK PLIN2 PLP2 PLSCR1 POLR2L POMP POU2F2 PPA1 PPDPF PPP1R15A PRDX5 PRELID1 PRP4K PRPF38B PRRC2C PSAP PSMA4 PSMA7 PSMB3 PSMB9 PSME1 PSME2 PSTPIP2 PTGER4 PTGS2 PTMA PTP4A2 PTPRC PTPRE PYCARD RAB5IF RAC1 RACK1 RAP1B RASGEF1B RBM25 RBM3 RBM39 RBMX RBP7 REL RETN RGCC RGS2 RHOA RHOC RIGI RIPK2 RNASE2 RNASE6 RNF130 RNF213 RNMT ROMO1 RPL10 RPL10A RPL11 RPL12 RPL13 RPL13A RPL14 RPL15 RPL17 RPL18 RPL18A RPL19 RPL21 RPL22 RPL23 RPL23A RPL24 RPL26 RPL27 RPL27A RPL28 RPL29 RPL3 RPL30 RPL31 RPL32 RPL34 RPL35 RPL35A RPL36 RPL36A RPL36AL RPL37 RPL37A RPL38 RPL39 RPL4 RPL41 RPL5 RPL6 RPL7 RPL7A RPL8 RPL9 RPLP0 RPLP1 RPLP2 RPS10 RPS11 RPS12 RPS13 RPS14 RPS15 RPS15A RPS16 RPS17 RPS18 RPS19 RPS2 RPS20 RPS21 RPS23 RPS24 RPS25 RPS27 RPS27A RPS28 RPS29 RPS3 RPS3A RPS4X RPS4Y1 RPS5 RPS6 RPS7 RPS8 RPS9 RPSA RSAD2 RSRC2 RYBP S100A10 S100A11 S100A12 S100A4 S100A6 S100A8 S100A9 SAMD9 SAMD9L SAMHD1 SAMSN1 SARAF SAT1 SCAF11 SCO2 SEC11A SELL SEPTIN7 SERF2 SERP1 SERPINA1 SERPINB2 SERPINB9 SERPING1 SFPQ SGK1 SH3BGRL SH3BGRL3 SH3GLB1 SKIL SLC11A1 SLC25A3 SLC25A5 SLC25A6 SMAP2 SMCHD1 SMDT1 SNX18 SOCS3 SOD1 SOD2 SON SPI1 SPN SQOR SRGN SRRM1 SRRM2 SRSF3 SRSF5 SSB SSR4 STAG2 STAT1 STK17B STXBP2 SUB1 SUMO2 TAGAP TAGLN2 TALDO1 TAX1BP1 TBCA TCF25 TCF7L2 TES TIMP1 TKT TLE4 TLN1 TMA7 TMBIM6 TMEM107 TMSB10 TMSB4X TNF TNFAIP3 TNFAIP6 TNFRSF1B TNFSF10 TNFSF13B TOMM7 TOP1 TPI1 TPM3 TPT1 TRA2B TREM1 TRIB1 TRIM22 TSPO TUBA1A TUBA1B TXN TYMP TYROBP UBA52 UBB UBC UBE2D3 UBE2L6 UBL5 UQCR11 UQCRB UQCRH USP15 UTRN VAMP5 VAMP8 VASP VCAN VIM WARS1 WSB1 XAF1 YBX1 YME1L1 YWHAB YWHAZ ZEB2 ZFAND5 ZFP36 ZFP36L1
Column: mmc11.xlsx-Monocytes-Table_S10_Percentages_of_cells_in_populations_of_interest_that_expressed_particular_genes_Related_to_Figures_2C_S3_and_STAR_Methods
Caption: Tables S6, S7, S8, and S9 and the percentages of cells expressing HVGs in **Table S10**  Table S10. Percentages of cells in populations of interest that expressed particular genes, related to Figures 2C, S3 and STAR Methods

Genes (672): ABCF1 ABI3 ACTB ACTG1 ACTR2 ACTR3 ADAR ADD3 ADGRE5 ADGRG1 AHNAK AKAP13 AKAP9 ALDOA ANKRD11 ANKRD12 ANP32B ANXA1 ANXA2 APMAP APOBEC3C APOL6 APRT ARAP2 ARF1 ARF5 ARF6 ARGLU1 ARHGAP9 ARHGDIB ARHGEF3 ARID4B ARL4C ARL6IP4 ARPC1B ARPC2 ARPC3 ARPC4 ARPC5L ASH1L ATF4 ATF7IP ATP5F1D ATP5F1E ATP5IF1 ATP5MC2 ATP5MF ATP5MG ATP5PO ATP6V1G1 ATRX AURKAIP1 B2M BBLN BCLAF1 BDP1 BHLHE40 BIN2 BLOC1S1 BOD1L1 BPTF BRK1 BSG BST2 BTF3 BTG1 BTG2 BTN3A2 BUD31 BZW1 C11orf58 C12orf75 C16orf54 C6orf62 CALM1 CALR CAPZA1 CAPZB CARD16 CAST CBX3 CCDC85B CCL3 CCL4 CCL4L2 CCL5 CCND2 CCND3 CCNL1 CD160 CD2 CD247 CD37 CD38 CD3D CD52 CD53 CD63 CD69 CD7 CD74 CD99 CDC42SE1 CDC42SE2 CDK11B CDV3 CEBPB CEBPZ CELF2 CFL1 CFLAR CHCHD2 CIB1 CIRBP CISD3 CLIC1 CLIC3 CMC1 CNBP COMMD6 COPE CORO1A COX4I1 COX5B COX6A1 COX6B1 COX6C COX7A2 COX7C COX8A COXFA4 CREM CRIP1 CSRNP1 CST7 CTSC CTSD CTSW CUTA CWF19L2 CX3CR1 CXCR4 CYBA CYCS CYRIB DCXR DDIT3 DDIT4 DDX17 DDX21 DDX24 DDX46 DDX5 DEK DIP2A DNAJB6 DNMT1 DRAP1 DTX3L DUSP1 DUSP2 DUT EBP EDF1 EEF1A1 EEF1B2 EEF1D EEF2 EFHD2 EIF1 EIF2AK2 EIF2S2 EIF3E EIF3F EIF3G EIF3J EIF3K EIF4A2 EIF5B ELOB EMP3 ENO1 EPSTI1 ETS1 EWSR1 FAU FCER1G FGFBP2 FGR FKBP11 FKBP2 FKBP8 FLNA FMNL1 FOS FTH1 FTL FUS FXYD5 FYB1 GADD45B GADD45GIP1 GAPDH GBP1 GMFG GNAS GNG2 GNLY GOLGA4 GPBP1 GPSM3 GSTP1 GUK1 GZMA GZMB GZMH GZMM H1-10 H1-2 H2AZ1 H3-3A H3-3B HBA1 HCST HES4 HIGD2A HINT1 HLA-A HLA-B HLA-C HLA-DPB1 HLA-DRB1 HLA-E HLA-F HMGB1 HMGB2 HMGN2 HNRNPA0 HNRNPA1 HNRNPA2B1 HNRNPA3 HNRNPC HNRNPD HNRNPDL HNRNPH1 HNRNPM HNRNPU HOPX HSP90AA1 HSP90AB1 HSP90B1 HSPA5 ICAM3 IER2 IFI16 IFI27 IFI35 IFI44 IFI44L IFI6 IFIT2 IFIT3 IFITM1 IFITM2 IFITM3 IFNG IKZF3 IL2RG IL32 IQGAP1 IRF7 ISG15 ISG20 ITGAL ITGB2 ITGB7 ITM2B JAK1 JCHAIN JMJD6 JTB JUN JUNB JUND KLF2 KLF3 KLF6 KLRB1 KLRD1 KLRF1 KLRG1 KTN1 LAG3 LAIR2 LAMTOR4 LAPTM5 LCK LCP1 LDHA LEPROTL1 LGALS1 LIMD2 LITAF LMNA LRRFIP1 LSP1 LY6E LYAR MACF1 MATK MBNL1 MBP MCL1 MDM4 METAP2 MIER1 MIF MRPL54 MSN MT-ATP6 MT-CO1 MT-CO2 MT-CO3 MT-CYB MT-ND1 MT-ND2 MT-ND3 MT-ND4 MT-ND4L MT-ND5 MT2A MTDH MTHFD2 MX1 MX2 MYCBP2 MYL12A MYL12B MYL6 MYO1F MYO1G MYOM2 MZB1 N4BP2L2 NACA NASP NDUFA1 NDUFA11 NDUFA13 NDUFA3 NDUFB10 NDUFB11 NDUFB7 NDUFS6 NDUFS7 NDUFS8 NEDD8 NFKBIA NKG7 NMI NOP53 NPM1 NR4A2 NT5C3A NUB1 NUCKS1 NUCLEOLIN NUFIP2 OAS2 OASL OAZ1 OST4 PA2G4 PABPC1 PARK7 PARP14 PARP9 PAXX PCM1 PCNA PFDN5 PFN1 PHF11 PHF3 PIM1 PIM3 PKM PLAAT4 PLAC8 PLEK PLSCR1 PMAIP1 PNISR PNN PNRC1 PPDPF PPIG PPP1CA PPP1R15A PPP1R18 PPP2R5C PRDM2 PRELID1 PRF1 PRMT2 PRP4K PRPF38B PRRC2C PSMA4 PSMA5 PSMA7 PSMB1 PSMB10 PSMB3 PSMB8 PSMB9 PSMC3 PSMD4 PSME1 PSME2 PTGER4 PTMA PTP4A2 PTPN6 PTPN7 PTPRC PYHIN1 RAB29 RAC2 RACK1 RAD23A RALY RAN RAP1B RBM25 RBM3 RBM39 RBMX RBX1 REX1BD RFC1 RGCC RGS1 RGS16 RGS2 RHOC RHOG RHOH RIPOR2 RNF125 RNF181 RNF19A RNF213 RPL10 RPL10A RPL11 RPL12 RPL13 RPL13A RPL14 RPL15 RPL17 RPL18 RPL18A RPL19 RPL21 RPL22 RPL23 RPL23A RPL24 RPL26 RPL27 RPL27A RPL28 RPL29 RPL3 RPL30 RPL31 RPL32 RPL34 RPL35 RPL35A RPL36 RPL36A RPL37 RPL37A RPL38 RPL39 RPL4 RPL41 RPL5 RPL6 RPL7 RPL7A RPL8 RPL9 RPLP0 RPLP1 RPLP2 RPS10 RPS11 RPS12 RPS13 RPS14 RPS15 RPS15A RPS16 RPS17 RPS18 RPS19 RPS2 RPS20 RPS21 RPS23 RPS24 RPS25 RPS26 RPS27 RPS27A RPS27L RPS28 RPS29 RPS3 RPS3A RPS4X RPS4Y1 RPS5 RPS6 RPS7 RPS8 RPS9 RPSA RSAD2 RSRC2 RSRP1 RTF1 RUNX3 S100A10 S100A11 S100A4 S100A6 S1PR5 SAMD3 SAMD9 SAMD9L SARAF SAT1 SCAF11 SCAND1 SDCBP SELENOK SELL SELPLG SERBP1 SERF2 SET SETX SF3B2 SF3B5 SFPQ SH2D2A SH3BGRL3 SH3GLB1 SHISA5 SLAMF7 SLC25A3 SLC25A5 SLC25A6 SLC38A2 SLC3A2 SLFN5 SLTM SMCHD1 SMG1 SNRPB SNRPG SON SP100 SPCS3 SPN SPON2 SQSTM1 SRGN SRRM1 SRSF10 SRSF2 SRSF3 SRSF5 SSR2 SSR4 STAT1 STAT3 STK17B STK4 STMN1 STOM SUB1 SUMO1 SUMO2 SUN2 SYNE1 SYNE2 SYNGR1 TAF1D TAGLN2 TAP1 TAPBP TECR TES TGFB1 TLE4 TMA7 TMBIM6 TMEM123 TMEM160 TMSB10 TMSB4X TNFAIP3 TNFRSF1B TNFSF10 TOMM7 TOP1 TPI1 TPM3 TPM4 TPR TPT1 TRA2B TRAPPC1 TRIM22 TRMT112 TSC22D3 TUBA1B TUBA4A TUBB TXNIP TYMP TYROBP U2SURP UBA52 UBB UBC UBE2D3 UBE2L3 UBL5 UCP2 UPF2 UPP1 UQCRB UQCRFS1 UQCRQ USP15 UTRN VAMP2 VAMP8 VIM VPS13C XAF1 XCL2 XRN1 YBX1 YPEL5 YTHDC1 YWHAQ YWHAZ ZAP70 ZC3H15 ZFP36 ZFP36L2 ZNF331 ZNRD2 ZRANB2
Column: mmc11.xlsx-NK_cells-gene

Genes (677): ABCF1 ACTB ACTG1 ADAR AKAP13 AKAP9 ALDOA ANKRD11 ANKRD12 ANP32B ANP32E ANXA1 ANXA2 APOL6 ARF1 ARF5 ARF6 ARGLU1 ARHGAP45 ARHGDIA ARHGDIB ARHGEF1 ARID4B ARID5A ARL6IP4 ARLN ARPC1B ARPC2 ARPC3 ARPC4 ARPC5L ATF4 ATP5F1A ATP5F1B ATP5F1D ATP5F1E ATP5IF1 ATP5MC2 ATP5MC3 ATP5MF ATP5MG ATP5MK ATP6V0E1 ATP6V1G1 ATRX B2M BATF BBLN BCAS2 BCL11B BCLAF1 BDP1 BIN2 BIRC3 BRD2 BST2 BTF3 BTG1 BUD31 BZW1 C11orf58 C12orf75 C16orf54 CALM1 CALM2 CALM3 CALR CAP1 CAPZA1 CAPZB CAST CBX3 CCDC59 CCDC85B CCL4 CCL5 CCND3 CCNI CCNK CCNL1 CCR7 CD2 CD27 CD37 CD3D CD3E CD3G CD44 CD48 CD52 CD53 CD6 CD69 CD7 CD74 CD8B CD99 CDC42 CDK11B CDV3 CEBPZ CENPC CFAP20 CFL1 CHCHD2 CHD1 CHD3 CHMP1B CIB1 CIRBP CLEC2B CLIC1 CMC1 CMPK1 CNBP CNN2 COMMD6 COPE CORO1A COTL1 COX4I1 COX5A COX5B COX6A1 COX6B1 COX6C COX7A2 COX7B COX7C COX8A COXFA4 CREM CRIP1 CSDE1 CSRNP1 CST7 CTSW CWF19L2 CXCR4 CYBA CYCS CYTIP DDIT3 DDIT4 DDX17 DDX18 DDX21 DDX24 DDX5 DEK DNAJA1 DNAJB9 DNAJC8 DRAP1 DUSP1 DUSP2 DUT DYNLL1 EEF1A1 EEF1B2 EEF1D EEF1G EEF2 EIF1 EIF2AK2 EIF2S2 EIF3A EIF3D EIF3E EIF3F EIF3H EIF3K EIF3L EIF4A2 EIF4B EIF4G2 EIF4H EIF5 EIF5A ELF1 ELOB ELOC EMP3 ENO1 ENSA EPC1 EPSTI1 ERH ETS1 EVL EZR FABP5 FAM133B FAU FGFBP2 FKBP1A FKBP8 FLT3LG FNBP1 FOS FOSB FRG1 FTH1 FTL FUS FXYD5 FYB1 G3BP2 GABARAP GADD45B GADD45GIP1 GAPDH GBP1 GCC2 GIMAP7 GMFG GNLY GOLGA4 GOLGB1 GPBP1 GPR183 GPSM3 GSTK1 GUK1 GZMA GZMB GZMK H2AZ1 H3-3A H3-3B H4C3 HCST HIGD2A HINT1 HLA-A HLA-B HLA-C HLA-E HLA-F HMGA1 HMGB1 HMGB2 HMGN1 HMGN2 HNRNPA0 HNRNPA1 HNRNPA2B1 HNRNPA3 HNRNPC HNRNPDL HNRNPF HNRNPH1 HNRNPK HNRNPM HNRNPU HP1BP3 HSP90AA1 HSP90AB1 HSP90B1 HSPA5 HSPA8 HSPD1 HSPE1 ICOS ID2 IDH2 IDI1 IER2 IFI16 IFI27 IFI35 IFI44 IFI44L IFI6 IFIT3 IFITM1 IFITM2 IFITM3 IFRD1 IK IL2RG IL32 IL7R IRF1 IRF7 ISG15 ISG20 ITGB2 ITM2A ITM2B JAK1 JCHAIN JPT1 JUN JUNB JUND KLF2 KLF6 KLRB1 KTN1 LAPTM5 LARP7 LCK LDHA LDHB LEPROTL1 LGALS1 LIMD2 LITAF LMNA LRRFIP1 LSM7 LSP1 LTB LY6E LYAR MAGOH MBNL1 MCL1 METAP2 MGAT4A MIER1 MIF MORF4L1 MRPL54 MT-ATP6 MT-CO1 MT-CO2 MT-CO3 MT-CYB MT-ND1 MT-ND2 MT-ND3 MT-ND4 MT-ND4L MT-ND5 MT2A MTDH MX1 MX2 MYADM MYC MYCBP2 MYDGF MYL12A MYL12B MYL6 MZB1 N4BP2L2 NACA NASP NCOR2 NDUFA1 NDUFA13 NDUFA3 NDUFA6 NDUFB11 NDUFB2 NDUFB4 NDUFB8 NDUFB9 NDUFS5 NFKB1 NFKBIA NKG7 NMI NOP10 NOP53 NOP56 NOP58 NOSIP NPM1 NR4A2 NSA2 NT5C3A NUB1 NUCLEOLIN OAZ1 P4HB PA2G4 PABPC1 PARP9 PCLAF PCM1 PDIA3 PFDN2 PFDN5 PFN1 PGAM1 PHF11 PHF3 PIK3IP1 PIM2 PIM3 PKM PLAC8 PLK3 PLSCR1 PMAIP1 PNISR PNN PNRC1 POMP PPDPF PPIA PPIB PPIG PPP1CA PPP1CB PPP1CC PPP1R15A PPP1R2 PPP2CA PRDM2 PRF1 PRMT2 PRP4K PRPF38B PRR13 PRRC2C PSMA3 PSMA4 PSMA7 PSMB1 PSMB3 PSMB6 PSMB8 PSMB9 PSMD8 PSME1 PSME2 PTGES3 PTMA PTPRC RAC2 RACK1 RAN RANBP1 RAP1B RBM25 RBM3 RBM39 RBM8A RBMX RBX1 RESF1 RGCC RGS1 RHBDD2 RHOA RHOG RHOH RIPOR2 RNASET2 RNF125 RNF213 RNMT RPL10 RPL10A RPL11 RPL12 RPL13 RPL13A RPL14 RPL15 RPL17 RPL18 RPL18A RPL19 RPL21 RPL22 RPL22L1 RPL23 RPL23A RPL24 RPL26 RPL27 RPL27A RPL28 RPL29 RPL3 RPL30 RPL31 RPL32 RPL34 RPL35 RPL35A RPL36 RPL36A RPL36AL RPL37 RPL37A RPL38 RPL39 RPL4 RPL41 RPL5 RPL6 RPL7 RPL7A RPL8 RPL9 RPLP0 RPLP1 RPLP2 RPS10 RPS11 RPS12 RPS13 RPS14 RPS15 RPS15A RPS16 RPS17 RPS18 RPS19 RPS2 RPS20 RPS21 RPS23 RPS24 RPS25 RPS26 RPS27 RPS27A RPS28 RPS29 RPS3 RPS3A RPS4X RPS4Y1 RPS5 RPS6 RPS7 RPS8 RPS9 RPSA RSL24D1 RSRC2 S100A10 S100A11 S100A4 S100A6 SAMD9 SAMD9L SAP18 SARAF SAT1 SBDS SCAF11 SCAND1 SDCBP SEC61G SEC62 SELENOH SELENOT SELL SEPTIN7 SEPTIN9 SERBP1 SERF2 SET SF3B1 SF3B5 SFPQ SH3BGRL3 SKP1 SLC25A3 SLC25A5 SLC25A6 SLC3A2 SLIRP SLTM SMCHD1 SNRPB SNRPB2 SNRPD1 SNRPG SNU13 SOD1 SON SP100 SRGN SRP14 SRP9 SRRM1 SRRM2 SRSF2 SRSF3 SRSF5 SRSF7 SSB SSR2 STAG2 STAT1 STK17A STK17B STK4 STMN1 SUB1 SUMO1 SUMO2 SUN2 SYNE2 TAF1D TAGAP TAGLN2 TAX1BP1 TBCA TECR TLE4 TLE5 TMBIM6 TMED2 TMEM123 TMEM258 TMEM50A TMSB10 TMSB4X TNFAIP3 TNRC6B TOB1 TOMM7 TPI1 TPM3 TPR TPT1 TRA2A TRA2B TRIM22 TRMT112 TSC22D3 TUBA1A TUBA1B TUBA4A TUBB TUBB4B TUT4 TXN TXNIP TYROBP UBA52 UBALD2 UBB UBC UBE2D3 UBE2L3 UBE2N UBL5 UCP2 UFC1 UQCR10 UQCRB UQCRFS1 UQCRH UQCRQ USP15 USP16 UTRN VAMP2 VIM VPS13C WHAMM XAF1 YBX1 YPEL5 YTHDC1 YTHDF2 YWHAB YWHAE YWHAQ YWHAZ ZC3H15 ZFP36 ZFP36L2 ZNF331 ZRANB2
Column: mmc11.xlsx-T_cells-gene

Genes (659): ACTB ACTG1 ADAM28 ADAR ALG5 ANKRD12 ANKRD28 ANP32B ANXA2 AQP3 ARF4 ARGLU1 ARHGDIB ARID4B ARID5B ARL4A ARPC3 ARPC5L ATF4 ATOX1 ATP1B3 ATP2B1 ATP5F1A ATP5F1B ATP5F1D ATP5F1E ATP5IF1 ATP5MC3 ATP5ME ATP5MF ATP5MG ATP5MJ ATP5MK ATP5PF ATP6V0B ATP6V1G1 ATRAID AURKAIP1 B2M BANK1 BCLAF1 BIRC3 BSG BST2 BTF3 BTG1 C12orf75 CALHM6 CALM2 CALR CAST CBX3 CCDC59 CCL3 CCL5 CCND2 CCNI CCNL1 CCR7 CD164 CD22 CD27 CD37 CD38 CD44 CD48 CD52 CD55 CD59 CD69 CD70 CD74 CD79A CD79B CD83 CDC42 CFLAR CHCHD2 CHMP1B CIRBP CITED2 CLEC2D CLIC1 CLPTM1L CNPY2 COMMD6 COPE CORO1A COX17 COX4I1 COX5A COX5B COX6A1 COX6B1 COX6C COX7A2 COX7B COX7C COX8A COXFA4 CPEB4 CPNE5 CRELD2 CRIP1 CTSS CUTA CXCR4 CYBA CYCS CYTIP DAD1 DDIT3 DDOST DDX21 DDX24 DDX3X DDX5 DERL1 DERL3 DNAJA1 DNAJB11 DNAJC15 DRAP1 DUSP1 DUSP2 DUSP5 DUT DYNLL1 EAF2 EDF1 EEF1A1 EEF1B2 EEF1D EEF2 EIF1 EIF2AK2 EIF2S2 EIF3E EIF3F EIF3K EIF3L EIF4A2 EIF4B EIF5A EIF5B ELF1 ELL2 ELOB ELOC EMP3 ENO1 EPSTI1 ERGIC3 ERH ERLEC1 ERN1 ERP29 ERP44 EVI2B EZR FAM133B FAU FCER2 FKBP11 FKBP2 FNBP1 FOS FOSB FOXP1 FTH1 FTL FUS GADD45B GADD45GIP1 GAPDH GGH GLRX GNAS GNG5 GNLY GPBP1 GPR183 GUK1 H1-10 H1-2 H1-3 H1-4 H2AC14 H2AZ1 H2AZ2 H3-3A H3-3B H4C3 HBA1 HBA2 HBB HERPUD1 HINT1 HLA-A HLA-B HLA-C HLA-DMA HLA-DMB HLA-DPA1 HLA-DPB1 HLA-DQA1 HLA-DQB1 HLA-DRA HLA-DRB1 HLA-DRB5 HLA-E HM13 HMGB1 HMGB2 HMGN2 HNRNPA0 HNRNPA1 HNRNPA2B1 HNRNPA3 HNRNPC HNRNPD HNRNPDL HNRNPK HNRNPM HNRNPU HSP90AA1 HSP90AB1 HSP90B1 HSPA5 HSPA8 HSPD1 HSPE1 HVCN1 IDH2 IDS IER2 IFI16 IFI27 IFI27L2 IFI35 IFI44 IFI44L IFI6 IFIT3 IFITM1 IFRD1 IGL IGLL5 IL4R IRF1 IRF7 IRF8 ISG15 ISG20 ITGB1 ITGB7 ITM2B ITM2C ITSN2 JCHAIN JMJD1C JPT1 JTB JUN JUNB JUND KDELR2 KDM6B KLF3 KLF6 KMT2E KRTCAP2 LAP3 LAPTM5 LDHA LDHB LGALS1 LIMD2 LMAN1 LMAN2 LRPAP1 LRRFIP1 LSP1 LTB LY6E LY86 LYN MAN1A1 MANF MARCKS MCL1 MEF2C MIF MLEC MORF4L1 MS4A1 MT-ATP6 MT-CO1 MT-CO2 MT-CO3 MT-CYB MT-ND1 MT-ND2 MT-ND3 MT-ND4 MT-ND4L MT-ND5 MT-ND6 MTDH MX1 MYADM MYDGF MYL6 MZB1 MZT2B N4BP2L2 NACA NAP1L1 NASP NCF1 NDUFA1 NDUFA11 NDUFA13 NDUFA3 NDUFB1 NDUFB11 NDUFB3 NDUFB4 NDUFB7 NDUFB8 NDUFC2 NDUFS5 NDUFS6 NDUFV2 NFKB1 NFKBIA NFKBID NKG7 NMI NOP10 NOP53 NOP58 NPM1 NR4A2 NT5C3A NUCB1 NUCLEOLIN OAZ1 OST4 OSTC P4HB PABPC1 PABPC4 PARP14 PCBP2 PCLAF PCNA PDIA3 PDIA4 PDIA6 PEBP1 PET100 PFDN5 PHACTR1 PHPT1 PIM1 PIM2 PIM3 PLAC8 PLSCR1 PMAIP1 PNISR PNRC1 POLR2K POLR2L POMP POU2AF1 PPA1 PPDPF PPIA PPIB PPIG PPP1R15A PRDM1 PRDM2 PRDX1 PRDX4 PRDX5 PRELID1 PRKCB PRPF38B PRRC2C PSMA2 PSMA4 PSMA7 PSMB1 PSMB3 PSMB6 PSMB8 PSMB9 PSME1 PSME2 PTGES3 PTMA PTPRC PTTG1 RAB11FIP1 RABAC1 RACK1 RALGPS2 RAN RASGEF1B RBM25 RBM3 RBM39 RBM8A RBMX RBX1 REEP5 REL RFC1 RGCC RGS1 RGS16 RGS2 RHOB RHOH RIPOR2 RNASE6 RNASET2 RNF19A RNF213 RNMT ROMO1 RPA3 RPL10 RPL10A RPL11 RPL12 RPL13 RPL13A RPL14 RPL15 RPL17 RPL18 RPL18A RPL19 RPL21 RPL22 RPL22L1 RPL23 RPL23A RPL24 RPL26 RPL27 RPL27A RPL28 RPL29 RPL3 RPL30 RPL31 RPL32 RPL34 RPL35 RPL35A RPL36 RPL36A RPL36AL RPL37 RPL37A RPL38 RPL39 RPL4 RPL41 RPL5 RPL6 RPL7 RPL7A RPL8 RPL9 RPLP0 RPLP1 RPLP2 RPN1 RPN2 RPS10 RPS11 RPS12 RPS13 RPS14 RPS15 RPS15A RPS16 RPS17 RPS18 RPS19 RPS2 RPS20 RPS21 RPS23 RPS24 RPS25 RPS26 RPS27 RPS27A RPS27L RPS28 RPS29 RPS3 RPS3A RPS4X RPS4Y1 RPS5 RPS6 RPS7 RPS8 RPS9 RPSA RRBP1 RSL1D1 RSL24D1 RSRC2 S100A10 S100A4 S100A6 SAMD9L SAP18 SARAF SAT1 SCARB2 SDF2L1 SEC11C SEC61A1 SEC61B SEC61G SEC62 SELENOS SELENOT SELL SEPTIN7 SERBP1 SERF2 SERP1 SET SF1 SF3B2 SFPQ SH3BGRL3 SLC25A6 SLC2A3 SMAP2 SMC4 SMCHD1 SNRPB2 SNRPD1 SNRPG SNU13 SNX2 SNX3 SON SP100 SPCS1 SPCS2 SPCS3 SPIB SRGN SRM SRP14 SRRM1 SRRM2 SRSF10 SRSF3 SRSF5 SRSF7 SSR1 SSR2 SSR3 SSR4 STAT1 STK17A STK17B STK4 STMN1 SUB1 SYF2 TAF1D TAGLN2 TAP1 TBCA TCL1A TCOF1 TECR TIMM8B TLE4 TLE5 TMA7 TMBIM6 TMED10 TMED2 TMED9 TMEM208 TMEM258 TMEM59 TMSB10 TMSB4X TNFRSF13C TNFRSF17 TNFSF10 TNRC6B TOMM7 TOP1 TOR3A TPM3 TPT1 TRA2B TRAM1 TRIB1 TSC22D3 TUBA1A TUBA1B TUBA4A TUBB TXN TXNDC11 TXNDC5 TXNIP U2SURP UBA52 UBALD2 UBB UBC UBE2G1 UBE2J1 UBE2L6 UBL5 UBXN1 UBXN4 UCP2 UPF2 UQCR10 UQCRFS1 UQCRH UQCRQ VAMP2 VIM VOPP1 VPREB3 XAF1 XBP1 YBX1 YPEL5 YWHAE YWHAZ ZBP1 ZC3H15 ZFP36 ZFP36L1 ZFP36L2 ZNF331
Column: mmc11.xlsx-B_cells-gene

Paper: PMC8957021 (part 3 of 4)
